Paper: PMC6292077
Gene lists read by software from the paper's tables and supplementary files (Rummagene). Names were converted to human gene symbols, whatever the organism studied; row order is not kept.

Column: 13287_2018_1091_MOESM1_ESM.docx-0-Genes
Caption: Madison, WI according to the manufacturer’s instructions. Gene-specific primers are listed in Additional file **1**  Table S1. Primers used in RT-PCR experiments. Table S2 Antibodies used in immunostaining, flow cytometry, and WB. Table S3 Primers used in Q-PCR experiments. (DOCX 33 kb)
Genes (5): GFAP, MITF, PAX6, RAX, SIX3

Column: 13287_2018_1091_MOESM1_ESM.docx-2-Immunostaining
Genes (37): AXIN2, CAMK2B, CCND1, CD24, CD47, CDC42, CDK1, FRZB, FUT4, FZD2, FZD4, FZD6, FZD8, GAP43, GFAP, GLI1, HES1, LRP6, MAPK8, MITF, NFATC1, NFATC2, NFATC4, NT5E, PAX6, PCNA, PROM1, RAC1, RBFOX3, RCVRN, RHO, ROR2, SIX3, SOX2, TJP1, VSX2, WNT5A

Column: 13287_2018_1091_MOESM1_ESM.docx-4-LHX2
Genes (29): BMPR1A, BMPR1B, CCND1, CDC25B, CDH2, GAD1, GAP43, GFAP, GLI2, HES1, HES5, HEY2, IKZF1, MAP2, NEFH, NOTCH1, PAX2, PAX6, PTCH1, PTEN, RAX, RBFOX3, REST, SIX3, SIX6, SOX2, SOX9, SUFU, VSX2
